Paper: PMC5522104
Source: Rummagene, which extracts columns of genes from supplementary tables. Genes are given as human symbols even where the study used another organism, and not in the table's order.

Column: oncotarget-08-42761.nxml--Markers
Caption: assay of the 90 proteins that satisfied the above criteria was carried out on 18**2**  MRM results and significance tests for selected marker proteinsMedian (95% CI)§Healthy subjects(N = 35)ORM2APOA4APOC3CALML5IGFBP2MUC5ACPNLIPPZPTIMP1
Genes (9): IGFBP2, APOC3, ORM2, MUC5AC, APOA4, TIMP1, PNLIP, CALML5, PZP
